Gene lists read by software from the paper's tables and supplementary files (Rummagene). Names were converted to human gene symbols, whatever the organism studied; row order is not kept.

Genes (9): BCL11B, CABP1, DHRS11, DIP2A, DOCK4, GATB, PLCL1, SEMA3C, STMND1
Column: GBB-23-e12899.nxml-TABLE_2-Gene

Genes (5): FOXO3, HTT, KMT2E, MAPT, SRPK2
Column: GBB-23-e12899.nxml-TABLE_3-Gene

Genes (8): CEP63, DCDC2, DNAAF4, DOCK4, KIAA0319, NCAN, ROBO1, SEMA3C
Column: GBB-23-e12899-s002.xlsx-S1_familialLoci-Unnamed_4; GBB-23-e12899-s004.xlsx-TableS1-Unnamed_4

Genes (2319): AASDHPPT, ABCA1, ABCA2, ABCA4, ABCA5, ABCA8, ABCB11, ABCC1, ABCC12, ABCC3, ABCC4, ABCG1, ABHD17B, ABI3BP, ABLIM3, ABTB3, ACACA, ACADM, ACADSB, ACADVL, ACAP2, ACD, ACER1, ACOT11, ACOT7, ACSBG1, ACSM1, ACSS3, ACTB, ACTG1, ACTN2, ACTR2, ADAM17, ADAM33, ADAMTS10, ADAMTS12, ADAMTS17, ADAMTS19, ADAMTS20, ADAMTSL1, ADARB2, ADCY9, ADCYAP1, ADD3, ADGRA2, ADGRD1, ADGRG2, ADGRG6, ADGRL2, ADGRL3, ADGRL4, ADGRV1, ADRA1A, ADRA1B, ADTRP, AEBP2, AFF1, AFF2, AFF3, AFG2A, AGAP2, AGBL1, AGO4, AGPAT2, AGPAT5, AGTPBP1, AHI1, AIDA, AK4, AKAP13, AKR1C3, ALCAM, ALDH18A1, ALDH1A1, ALDH1A3, ALDH6A1, ALPK1, AMER2, AMH, AMMECR1, AMOTL1, AMZ1, ANAPC1, ANGPT1, ANGPT4, ANK1, ANKFN1, ANKRD28, ANKRD29, ANKRD34B, ANKRD44, ANKRD50, ANKRD55, ANKRD62, ANKRD65, ANLN, ANO6, ANOS1, ANTXR1, ANTXR2, ANXA4, ANXA5, AP1S2, AP1S3, AP2A2, AP2M1, APC2, APCDD1, APEX1, APIP, APLF, APLP1, APLP2, APOL2, APTX, AQP9, ARAP2, ARHGAP10, ARHGAP15, ARHGAP22, ARHGAP25, ARHGAP26, ARHGAP29, ARHGAP39, ARHGAP5, ARHGAP6, ARHGEF28, ARHGEF4, ARHGEF40, ARID5B, ARL1, ARL17B, ARL4A, ARMC2, ARPP19, ARRB1, ARRDC3, ARSG, ARSJ, ASAH1, ASAP1, ASB2, ASCC3, ASPDH, ASRGL1, ASTE1, ASTN2, ATF7IP2, ATG4C, ATG7, ATOSA, ATP10A, ATP10B, ATP11A, ATP13A4, ATP1A1, ATP1B1, ATP1B2, ATP23, ATP2C2, ATP6AP2, ATP6V1B2, ATP6V1D, ATP6V1E2, ATP6V1F, ATP8A1, ATP9B, ATRNL1, ATXN1, AURKAIP1, AZIN2, B2M, B3GALT5, B3GAT1, B3GAT2, B3GLCT, B4GALNT4, B4GALT1, B4GAT1, BACH1, BACH2, BAD, BAIAP2L2, BARX2, BATF3, BBLN, BCAN, BCAP31, BCAR3, BCAS1, BCHE, BCL11B, BCL2, BDH1, BDH2, BEAN1, BEGAIN, BEX1, BEX2, BEX3, BEX4, BICC1, BICD1, BMAL1, BMAL2, BMP4, BMP6, BMP8B, BMPER, BMPR1B, BNIP3, BPIFC, BRD9, BRF1, BRINP3, BRWD1, BST1, BTBD3, BTBD8, BTD, BTG1, BTG3, BTNL9, BZW1, C10orf90, C11orf87, C12orf42, C12orf60, C14orf132, C18orf54, C1RL, C1S, C1orf198, C1orf52, C20orf96, C21orf91, C2orf80, C3orf52, C3orf70, C4orf50, C5AR1, C8orf34, C9orf43, C9orf72, CA1, CA10, CA2, CA3, CA8, CAB39L, CACNA1C, CACNA1E, CACNA1H, CACNB1, CACNB4, CACNG4, CACNG5, CACYBP, CADM1, CALD1, CALM1, CALM3, CALN1, CALY, CAMK2A, CAMK2G, CAMK2N1, CAMKMT, CAMKV, CAMLG, CAPN13, CAPN7, CARD8, CARMIL1, CASD1, CASP6, CATSPERB, CAV1, CBFB, CBLN1, CBLN4, CBS, CC2D1A, CC2D2A, CCBE1, CCDC148, CCDC149, CCDC152, CCDC170, CCDC171, CCDC178, CCDC181, CCDC24, CCDC28A, CCDC57, CCDC6, CCDC62, CCDC77, CCDC85B, CCDC88A, CCDC88C, CCDC93, CCK, CCND3, CCNH, CCNI, CCNO, CCNYL1, CD200R1, CD200R1L, CD244, CD247, CD53, CD55, CD81, CD96, CDC14A, CDC14B, CDC42EP3, CDC42SE1, CDC5L, CDCP1, CDH10, CDH11, CDH13, CDH2, CDH20, CDH22, CDH26, CDH4, CDH6, CDH8, CDH9, CDIP1, CDK11B, CDK18, CDK20, CDK5RAP2, CDKL2, CDKN1B, CDKN2D, CEBPD, CELSR3, CEMIP, CENPE, CENPT, CEP112, CEP162, CERCAM, CERKL, CES5A, CFAP221, CFAP36, CFAP418, CFAP46, CFAP69, CFAP96, CFD, CFLAR, CHCHD2, CHD7, CHIC1, CHN1, CHODL, CHORDC1, CHRD, CHRDL1, CHRM2, CHST11, CHST15, CHSY3, CHTF18, CIB2, CIT, CKB, CKMT2, CLDN4, CLDND1, CLEC2L, CLIC5, CLIP4, CLK4, CLMN, CLMP, CLPP, CLU, CLUL1, CLVS2, CLXN, CMPK2, CMYA5, CNP, CNTLN, CNTN4, CNTN5, CNTN6, CNTNAP2, CNTNAP5, CNTRL, COBL, COCH, COG1, COL10A1, COL11A1, COL14A1, COL15A1, COL16A1, COL19A1, COL22A1, COL24A1, COL25A1, COL26A1, COL4A1, COL4A2, COL5A1, COL5A2, COL5A3, COLEC12, COLGALT2, COMMD6, COQ2, COQ8A, CORO2A, COX4I1, COX6B1, COX6C, COX7A1, COX7A2, COX7B, COX7C, COXFA4, CPAP, CPE, CPED1, CPNE4, CPNE7, CPNE8, CPQ, CPTP, CPVL, CPXM2, CRABP2, CREB5, CREG1, CREG2, CRH, CRHR1, CRHR2, CRIM1, CRIP2, CRIPT, CRK, CRTAC1, CRYAB, CRYBG3, CRYL1, CRYM, CSAD, CSDE1, CSGALNACT1, CSK, CSMD2, CSPP1, CSRP2, CSTB, CTNNA2, CTNNA3, CTTNBP2, CUEDC2, CUX1, CUX2, CXXC4, CYB561D1, CYBRD1, CYFIP1, CYP1B1, CYP20A1, CYP26B1, CYP27A1, CYP2C8, CYP46A1, CYP4V2, CYP4X1, CYP7B1, CYYR1, DAAM1, DAAM2, DAB1, DACH1, DAPK1, DAPK2, DAW1, DBI, DCC, DCDC2, DCDC2C, DCHS2, DCK, DCLK2, DCSTAMP, DCXR, DDAH1, DDX24, DEAF1, DENND2A, DENND2C, DENND3, DENND5A, DEPTOR, DGKB, DGKG, DGKH, DGKZ, DHCR24, DHDH, DHRS3, DHX58, DIAPH2, DIXDC1, DKK2, DLC1, DMAP1, DNA2, DNAAF1, DNAH6, DNER, DNM2, DNPEP, DNTTIP2, DOC2B, DOCK10, DOK5, DOK6, DPF3, DPH7, DPP10, DPP6, DPP7, DPY19L1, DPYS, DPYSL3, DRC2, DRC4, DRICH1, DSC2, DSCAM, DSCC1, DSEL, DSTN, DTNA, DTWD2, DUSP10, DUSP16, DUSP22, DUSP28, DUSP4, DYNC2H1, DYNC2LI1, DYNLL1, DYNLT5, DZIP3, EBF1, EBF4, ECE1, ECHDC1, ECM1, EDIL3, EDNRB, EEF1A2, EEF1B2, EEF1D, EEF2, EEF2K, EEIG2, EFCAB13, EFHC1, EFHD2, EFNB2, EFR3B, EGF, EGLN3, EIF1AX, EIF1B, EIF4A2, ELAC2, ELAVL2, ELAVL4, ELF2, ELK3, ELMO1, ELMOD1, ELN, ELOVL6, ELOVL7, ELP2, ELP4, EMB, EME2, EMID1, EML4, ENC1, ENO1, ENO2, ENOX1, ENPEP, ENPP1, ENPP3, ENPP6, ENTPD3, ENTREP2, EPB41, EPB41L2, EPB41L4A, EPB41L4B, EPB41L5, EPDR1, EPHA3, EPHA4, EPHA5, EPHA6, EPHB1, EPM2A, EPS15, EPSTI1, ERBB4, ERCC6, ERI1, ERICH1, ERICH6, ESCO1, ESR2, ESRP1, ESRRG, ETFDH, ETHE1, ETV6, EVA1C, EVI5, EVL, EXPH5, EXTL1, EXTL2, EXTL3, EYA1, EYA4, F13A1, F2R, F8A1, FA2H, FAAH2, FABP7, FAIM2, FAM107B, FAM110A, FAM110B, FAM110C, FAM114A1, FAM114A2, FAM117A, FAM124A, FAM133A, FAM133B, FAM13C, FAM156A, FAM162A, FAM163A, FAM171B, FAM178B, FAM184A, FAM184B, FAM209A, FAM221A, FAM228A, FAM81A, FANCA, FANCD2, FAR2, FARP1, FARP2, FASTK, FAT3, FAT4, FAU, FBLN7, FBN1, FBN2, FBXL7, FBXO15, FBXO17, FBXO32, FBXO40, FBXW7, FCGBP, FCHO1, FER1L6, FERMT1, FES, FFAR4, FGD4, FGD5, FGD6, FGF10, FGF13, FGF2, FGF7, FGF9, FGFR2, FHAD1, FHIT, FIGN, FIRRM, FJX1, FKBP5, FLOT1, FLRT2, FLT1, FMN1, FMNL2, FMNL3, FNDC3A, FNDC3B, FOXN2, FOXO1, FOXP2, FRA10AC1, FRAS1, FREM1, FREM2, FREM3, FRMD3, FRMD4A, FRMD5, FRMD6, FRRS1, FRRS1L, FRYL, FSAF1, FSHR, FSTL1, FSTL4, FSTL5, FUT8, FUT9, FYN, G3BP2, GAB1, GABARAPL2, GABBR2, GABPB2, GABRA3, GABRA6, GABRB2, GAD2, GALNT1, GALNT13, GALNT14, GALNT16, GALNT18, GALNT8, GALNTL5, GALNTL6, GALR1, GAP43, GAPDH, GAREM1, GARIN1A, GARNL3, GAS7, GATB, GBE1, GCA, GCFC2, GCH1, GCNT1, GCNT4, GDA, GDI1, GEN1, GFPT2, GFRA1, GFRA2, GGCT, GHITM, GHR, GIPR, GLB1, GLB1L3, GLCCI1, GLCE, GLDC, GLDN, GLP2R, GLRA3, GLS, GLT1D1, GMFB, GMPR, GMPS, GNA14, GNAL, GNAS, GNB4, GNGT1, GNL2, GNPDA2, GNPTAB, GNPTG, GOLGA1, GOLGA3, GOLIM4, GOSR1, GPATCH2, GPC4, GPC5, GPC6, GPHRA, GPM6A, GPM6B, GPR153, GPR155, GPR158, GPR161, GPR176, GPR19, GPR22, GPR37, GPR39, GPRC5B, GPS2, GPX1, GPX4, GRB14, GREB1, GREB1L, GREM2, GRIA2, GRIA3, GRIA4, GRID2, GRIK1, GRIK2, GRIK3, GRIK4, GRIK5, GRIN1, GRIN2A, GRIN2B, GRK3, GRK5, GRM1, GRM2, GRM3, GRM4, GRM5, GRM8, GSAP, GSG1L, GSTM2, GSTM3, GSTO2, GTF2E1, GTF2H2, GTF2H2C, GTF2IRD2, GTF2IRD2B, GUK1, GULP1, GYG2, GYS1, HABP4, HACD1, HAVCR2, HCN1, HDAC9, HDDC2, HEPH, HES4, HESX1, HEXB, HFM1, HGF, HHIP, HINT1, HIP1, HIP1R, HLA-A, HMGCL, HMGCR, HNRNPH2, HPCA, HPCAL1, HPRT1, HPS4, HPSE2, HR, HRAS, HS3ST2, HS3ST3B1, HS3ST4, HS3ST5, HS6ST2, HS6ST3, HSP90AA1, HSPA5, HSPH1, HTR4, HTR7, HUNK, HYDIN, ID2, ID4, IDH3A, IDH3G, IFFO1, IFI16, IFI44, IFI6, IFIT2, IFT25, IFT57, IGF1, IGF1R, IGFBP2, IGFBP5, IGFBP7, IGFBPL1, IGFL4, IGSF3, IGSF9B, IK, IKBIP, IL12RB2, IL17RA, IL1RAP, IL1RAPL2, IL33, IL4R, IL6R, ILDR2, IMMP2L, IMPG1, INPP4B, INPP5A, INPP5D, INPP5E, INSR, INTS10, INTS12, INTS8, INVS, IQCB1, IQGAP1, IQGAP2, IRAK2, IRAK3, IRF2, ISCU, ISG15, ISG20L2, ITGA1, ITGA10, ITGA2B, ITGA8, ITGA9, ITGAV, ITGB5, ITM2A, ITM2B, ITPKB, ITPR2, IZUMO1, JAG1, JAK2, JAM3, JDP2, JPH1, JUND, KANK2, KANSL1, KANSL1L, KAZN, KBTBD12, KCNAB1, KCNG3, KCNH1, KCNH2, KCNH3, KCNH5, KCNH7, KCNH8, KCNIP1, KCNJ2, KCNJ6, KCNK10, KCNK13, KCNK3, KCNN2, KCNN3, KCNQ5, KCNT2, KCNV2, KCTD5, KDM1B, KHDRBS2, KHNYN, KIAA0825, KIAA0930, KIAA1143, KIAA1217, KIAA1614, KIAA1958, KIAA2012, KIF13A, KIF1A, KIF21A, KIF25, KIF3A, KIF6, KIF7, KIFC3, KIRREL3, KL, KLF12, KLF15, KLHL1, KLHL14, KLHL3, KLHL35, KLHL4, KLHL5, KLK7, KMO, KMT5C, KNOP1, KNTC1, KPNA2, KRR1, KSR1, KTN1, KY, KYAT3, LACTB, LAMA2, LAMA4, LAMB1, LAMC3, LAMP2, LCMT1, LCN15, LCP2, LDAF1, LDB2, LDB3, LDHA, LDLRAD3, LGALS3, LGI1, LGR4, LGR5, LHFPL2, LHFPL3, LIFR, LIMD1, LIMK2, LIN28B, LINGO1, LINGO2, LITAF, LLGL2, LMF1, LMO1, LMO3, LONRF2, LONRF3, LPA, LPAR1, LPL, LRCH1, LRCH2, LRFN2, LRFN5, LRGUK, LRIG1, LRIT3, LRP1B, LRP2BP, LRP3, LRP4, LRRC17, LRRC39, LRRC3B, LRRC4C, LRRC7, LRRIQ3, LRRK2, LRRN1, LRRTM2, LRRTM3, LRSAM1, LRTM1, LSM12, LSS, LTBP1, LYPD6B, LYRM4, LYSMD4, LZTS1, LZTS3, M6PR, MACROD1, MADCAM1, MAFK, MAGEF1, MAK, MAL2, MAMDC2, MAML2, MAML3, MAMLD1, MAN1C1, MAN2A1, MAN2B2, MANBA, MAP1A, MAP1B, MAP1LC3B, MAP2K6, MAP3K19, MAP3K4, MAP3K5, MAP3K7, MAP3K7CL, MAP4K2, MAP7, MAP9, MAPKAPK2, MAPRE3, MARCKS, MARCKSL1, MAT2B, MBP, MCC, MCF2L, MCF2L2, MCTP1, MCU, MDFIC, MDGA2, MED10, MED12L, MED15, MED25, MED6, MEF2A, MEGF10, MEI1, MEIG1, MEIOB, MEIS2, MEIS3, MELTF, MET, METTL26, METTL5, MGAT4C, MIA3, MITF, MKNK1, MLF2, MLIP, MLST8, MME, MMP16, MMP17, MMP21, MMP28, MMRN1, MNAT1, MNMIP1, MOAP1, MOB3B, MOBP, MOG, MON2, MORN1, MORN3, MPHOSPH8, MPHOSPH9, MPP7, MPPED2, MRC2, MRI1, MRPL19, MRPL34, MRPL39, MRPL51, MRPS25, MSI2, MTHFD1L, MTMR7, MTPN, MTRF1L, MTUS1, MTUS2, MTX3, MVD, MX2, MXI1, MYBPHL, MYCBPAP, MYH14, MYH7B, MYL6, MYL6B, MYO10, MYO1B, MYO1D, MYO1E, MYO3A, MYO5C, MYO6, MYOM1, MYOZ2, MYRFL, MYSM1, MYT1L, N4BP2, N4BP2L1, N4BP3, NABP1, NACA, NACC2, NAGPA, NAP1L3, NAPB, NARF, NAT9, NAV2, NBPF1, NBPF12, NBPF14, NBPF20, NBPF9, NCALD, NCAM2, NCAN, NCEH1, NCKAP5, NDFIP2, NDRG4, NDST3, NDUFA1, NDUFAF5, NDUFAF6, NDUFB1, NDUFB10, NDUFB2, NDUFS5, NDUFS6, NDUFV1, NDUFV3, NEBL, NECAB1, NECAB2, NECTIN3, NEDD4L, NEFL, NEFM, NEGR1, NEK10, NEK5, NELL1, NELL2, NETO1, NEU3, NFIA, NFIB, NFYC, NGB, NINJ2, NINL, NIT2, NKAIN1, NKAIN2, NKAIN3, NKD1, NLGN1, NLGN4X, NLRC3, NLRP1, NLRP3, NMU, NNMT, NOAZFP, NOD1, NOL4, NOMO3, NOS1, NOTCH2, NOX5, NPAS1, NPAS2, NPAS3, NPEPPS, NPFFR2, NPHS1, NPNT, NPY1R, NR1D1, NR1D2, NR2C1, NR3C1, NR3C2, NRG1, NRGN, NRIP1, NRIP3, NRK, NRP1, NRP2, NRSN1, NRXN1, NRXN3, NSF, NSUN5, NTM, NTN1, NTRK3, NUBPL, NUCB2, NUCKS1, NUDT4, NUMB, NUP107, NWD2, NXN, NXPH1, OAF, OCA2, OCIAD2, ODF2L, OLFM1, OLFM3, OLR1, ONECUT2, OPALIN, OPHN1, OPN4, OPRM1, OR2L5, OSBPL10, OSBPL3, OSTN, OTOGL, OVCH1, OXR1, P2RX6, P3H2, P4HA3, P4HTM, PACRG, PADI4, PAK5, PALLD, PAMR1, PAN2, PANX1, PANX2, PAPSS2, PAQR7, PARD3B, PARG, PARP11, PARP14, PARVB, PARVG, PBLD, PBX1, PC, PCBD2, PCBP1, PCBP3, PCDH10, PCDH11X, PCDH11Y, PCDH15, PCDH17, PCDH19, PCDH7, PCDH9, PCGF5, PCMTD1, PCNX4, PCSK4, PCSK5, PCSK7, PCYOX1L, PDCD4, PDCD5, PDE1A, PDE1C, PDE5A, PDE6B, PDE8A, PDE9A, PDGFRL, PDIA5, PDLIM3, PDLIM5, PDP1, PDSS2, PDYN, PDZD2, PDZD7, PDZRN4, PEA15, PEAK1, PEBP4, PEG10, PELI2, PEX5L, PFKFB1, PGCKA1, PGM2L1, PHACTR1, PHACTR3, PHC1, PHF3, PHLPP1, PHRF1, PHYHIPL, PI4KA, PID1, PIGL, PIGN, PIK3C2G, PILRA, PIN1, PIN4, PIP4K2A, PIP5K1B, PISD, PITPNB, PIWIL4, PJA2, PKD1, PKD2L1, PKDCC, PKIB, PKM, PKP2, PKP4, PLAGL1, PLCB1, PLCB4, PLCE1, PLCH1, PLCH2, PLCL1, PLD1, PLD3, PLD5, PLD6, PLEKHA1, PLEKHA2, PLEKHA8, PLEKHD1, PLEKHG1, PLEKHH2, PLEKHH3, PLGLB1, PLIN3, PLOD2, PLPP1, PLPPR1, PLS3, PLSCR5, PLXDC2, PLXNA2, PLXNA4, PMFBP1, PMS2, PMVK, PNPLA3, POC5, POGLUT1, POLE2, POLE4, POLQ, POLR2F, POLR2I, POMT1, PON2, PPA1, PPDPF, PPFIA4, PPFIBP1, PPIA, PPIL6, PPM1A, PPM1H, PPM1K, PPM1L, PPP1R1C, PPP2R2C, PPP3CA, PRDM8, PRDX4, PRELID1, PREPL, PREX1, PREX2, PRKACB, PRKAR1A, PRKCB, PRKCQ, PRKD1, PRKG1, PRKG2, PRLR, PRMT2, PRNP, PRODH, PROS1, PRPF31, PRPF40B, PRR16, PRR5, PRSS12, PRSS55, PRTFDC1, PRUNE2, PSMA1, PSMB4, PSMD10, PSPH, PTCH1, PTCHD1, PTGDR, PTGER3, PTGS2, PTK2B, PTK7, PTMA, PTMS, PTPN13, PTPN14, PTPN18, PTPN2, PTPN20, PTPN3, PTPRE, PTPRF, PTPRK, PTPRM, PTPRO, PTPRQ, PTPRR, PTPRT, PTPRU, PTPRZ1, PUM3, PUS7L, PVR, PWP2, PXDN, PXDNL, PXK, PYGO1, QDPR, QKI, QPCT, QTRT2, R3HDM1, R3HDM2, RAB11A, RAB27B, RAB31, RAB37, RAB3A, RAB3B, RAB3C, RABGEF1, RABL2B, RAD1, RAD51AP1, RAD9A, RAD9B, RAI14, RALBP1, RALGDS, RALYL, RAMP1, RAN, RANBP1, RANBP17, RANGAP1, RAP1GAP2, RAP2A, RAPGEF5, RARB, RASAL2, RASGEF1B, RASGEF1C, RASGRF1, RASGRF2, RASSF3, RASSF5, RBBP4, RBBP8, RBCK1, RBL1, RBM20, RBM26, RBM47, RBMS1, RBP4, RCAN1, RCAN2, REEP1, REEP5, REEP6, RELL1, RELN, REP15, REPS2, RERG, REV1, RFC3, RFK, RFT1, RFTN1, RGL2, RGMA, RGS12, RGS17, RGS20, RGS22, RGS4, RGS6, RGS7, RGS8, RGS9, RHBDL3, RHOBTB1, RHOBTB3, RHOJ, RHPN1, RHPN2, RIC3, RIMS1, RIMS2, RIN2, RIN3, RMDN2, RMND5A, RMP64, RNASEH2B, RND3, RNF130, RNF144B, RNF149, RNF150, RNF157, RNF170, RNF187, RNF220, ROBO1, ROBO2, ROBO3, ROCK2, ROPN1L, ROR1, ROR2, RORA, RP9, RPA1, RPA2, RPH3AL, RPL10A, RPL13, RPL19, RPL23, RPL27A, RPL28, RPL29, RPL34, RPL35, RPL35A, RPL36, RPL36AL, RPL38, RPL4, RPL5, RPL7, RPL7A, RPL8, RPLP1, RPLP2, RPS11, RPS12, RPS13, RPS15, RPS16, RPS18, RPS19BP1, RPS2, RPS21, RPS25, RPS29, RPS4X, RPS6KA2, RPS6KA5, RPS9, RRAGA, RRAS2, RRN3, RSPH1, RSPH10B, RSPH10B2, RSPO2, RSPO3, RTN1, RTN2, RTN3, RTN4, RTN4RL1, RUBCNL, RUNX2, RWDD4, RXFP1, RYR1, RYR2, S100PBP, SACK1B, SAMD12, SAMD3, SAMD4A, SAMSN1, SARAF, SASH1, SAT2, SATL1, SCAI, SCARA3, SCARB1, SCARF2, SCD, SCD5, SCIMP, SCIN, SCN2B, SCN9A, SCNN1D, SCOC, SCPEP1, SCRG1, SCRT1, SCUBE1, SCUBE2, SDC2, SDF4, SDK1, SDR16C5, SEC14L1, SEC22A, SEC31B, SEC62, SELENBP1, SEMA3C, SEMA3D, SEMA3E, SEMA5A, SEMA6A, SEMA6D, SERF2, SERPINB1, SERPINB9, SERPINE2, SERPINF1, SERPING1, SERPINI1, SERTAD4, SESN3, SEZ6, SFMBT2, SFXN5, SGCD, SGCZ, SGK1, SGMS1, SGPP2, SH3BGRL2, SH3BP4, SH3D19, SH3GL3, SH3PXD2A, SH3PXD2B, SH3RF1, SH3RF3, SH3TC2, SH3YL1, SHCBP1, SHISA6, SHISA7, SHOC2, SHQ1, SHROOM1, SHROOM3, SHROOM4, SHTN1, SIDT1, SIMC1, SIN3B, SIPA1L2, SKIC2, SKP1, SLAIN1, SLC10A4, SLC12A1, SLC12A2, SLC12A7, SLC12A8, SLC13A3, SLC15A5, SLC17A8, SLC1A2, SLC1A3, SLC22A3, SLC24A2, SLC24A4, SLC25A21, SLC25A23, SLC25A24, SLC25A34, SLC25A4, SLC25A43, SLC25A45, SLC25A6, SLC26A4, SLC26A8, SLC27A5, SLC27A6, SLC2A14, SLC31A2, SLC35A1, SLC35A5, SLC35D4, SLC35E2B, SLC35F2, SLC35F3, SLC35F4, SLC35G2, SLC36A1, SLC37A1, SLC38A9, SLC39A10, SLC39A11, SLC43A1, SLC44A1, SLC44A5, SLC4A10, SLC5A11, SLC5A8, SLC6A1, SLC6A11, SLC6A16, SLC6A20, SLC6A6, SLC7A11, SLC7A14, SLC7A2, SLC7A7, SLC8A1, SLC8A2, SLC8B1, SLC9A2, SLC9A5, SLC9A7, SLC9A9, SLCO3A1, SLCO4C1, SLCO5A1, SLFN5, SLFNL1, SLIRP, SLIT1, SLIT3, SLITRK5, SMAD1, SMAD3, SMAD5, SMAD9, SMARCA2, SMC1A, SMG1, SMOC1, SMOC2, SMURF2, SMYD3, SNAP25, SNCA, SNCG, SNRPD2, SNU13, SNX25, SNX5, SNX8, SOCS7, SOHLH1, SORCS1, SORCS2, SORD, SORT1, SOX6, SOX8, SPA17, SPAG16, SPAG6, SPARC, SPARCL1, SPATA17, SPATA22, SPATA6L, SPATC1L, SPECC1, SPEF1, SPESP1, SPG7, SPHKAP, SPINT2, SPMIP2, SPOCK1, SPOCK2, SPOCK3, SPON1, SPRY2, SPRY4, SPSB1, SPTAN1, SPTBN1, SREBF1, SRGAP2, SRGAP3, SRL, SRM, SRP9, SRPK3, SRSF2, SSBP1, SSBP2, SSPN, SSR1, SSTR1, ST18, ST3GAL4, ST3GAL5, ST6GAL1, ST6GAL2, ST6GALNAC3, ST6GALNAC5, ST8SIA1, ST8SIA4, ST8SIA6, STAMBPL1, STARD4, STARD9, STIM1, STK3, STK31, STK32B, STK33, STK39, STMN1, STMN2, STOM, STRC, STRIP2, STT3B, STX18, STX1A, STX7, STXBP6, STYXL1, SULF1, SULF2, SULT1A2, SUN1, SUSD1, SUSD5, SUSD6, SVEP1, SVIL, SVIP, SYCE1, SYMPK, SYN1, SYN3, SYNE1, SYNPO2, SYNPR, SYT1, SYT17, SYT3, SYT9, SYTL2, SYTL3, TAC1, TAC3, TACC1, TACC3, TACR1, TACR3, TAF4B, TAGLN3, TAMM41, TATDN3, TBC1D16, TBC1D2, TBC1D4, TBCA, TBCB, TC2N, TCAF1, TCEAL4, TCERG1L, TCF7L1, TCF7L2, TCP1, TDRD6, TDRD9, TEAD1, TEC, TECR, TEKT3, TEKT5, TENM1, TENM2, TENM3, TENM4, TERF1, TESPA1, TFAP2E, TFDP2, TFEC, TFPT, THBS2, THEM6, THNSL2, THSD7B, THUMPD2, THUMPD3, TIAM1, TIE1, TIGD5, TIMM23, TIMMDC1, TIMP2, TIPIN, TJP1, TLE1, TLE2, TLE4, TM7SF3, TMA7, TMBIM6, TMC3, TMCO4, TMED3, TMED8, TMEM108, TMEM126B, TMEM132B, TMEM132C, TMEM135, TMEM144, TMEM145, TMEM14A, TMEM150C, TMEM160, TMEM163, TMEM182, TMEM196, TMEM220, TMEM232, TMEM233, TMEM243, TMEM254, TMEM255A, TMEM26, TMEM263, TMEM267, TMEM43, TMOD1, TMOD2, TMOD3, TMSB10, TMTC1, TMTC2, TMTC4, TNFRSF10B, TNFRSF11A, TNFRSF18, TNFRSF19, TNIK, TNN, TNS1, TNS3, TNXB, TOMM20, TOMM7, TOR1AIP2, TOX, TP53I11, TPBG, TPK1, TPMT, TPRG1L, TPT1, TRADD, TRAF5, TRHDE, TRIM14, TRIM17, TRIM36, TRIM62, TRIM65, TRIM67, TRIM69, TRIM71, TRIM9, TRPC3, TRPC4, TRPC5, TRPC6, TRPC7, TRPM3, TRPM4, TRPV2, TSHR, TSHZ1, TSHZ2, TSHZ3, TSNAXIP1, TSPAN33, TSPAN4, TSPAN7, TSPYL1, TSPYL4, TTC28, TTC29, TTC7B, TTC9B, TTC9C, TTN, TTYH2, TUBA1A, TUBA4A, TUBB, TUBE1, TUBGCP6, TUSC3, TXNL4B, TYW1B, U2AF1, UBA6, UBAC2, UBASH3B, UBE2E2, UBE2E3, UBE2H, UBE2M, UBQLN2, UCHL1, UGT8, ULK3, UNC13C, UNC5B, UNC5C, UNC93B1, UPF3A, UQCRB, UQCRC1, UQCRFS1, URB1, UROD, USE1, USP13, USP20, USP24, USP3, USP44, USP54, UST, UTP23, UTRN, VASH2, VAT1L, VAV2, VCL, VDAC3, VEGFC, VGLL4, VIPR2, VLDLR, VMA21, VPS26B, VPS39, VPS9D1, VRK2, VSIG10, VSNL1, VSTM2A, VSTM2L, VSX1, VWA2, VWA3A, VWA3B, VWA5A, VWA7, VWC2, VWC2L, WASF1, WBP2, WDFY2, WDR49, WDR86, WHAMM, WHRN, WIPF3, WNK4, WNT3, WNT5B, WNT9B, WSB1, WSCD2, WTIP, WWC2, WWOX, WWP1, WWP2, XKR4, XRCC2, XRCC4, XYLT1, YIPF2, YJEFN3, YPEL3, YWHAB, YWHAE, YWHAG, YWHAZ, ZBTB16, ZBTB20, ZBTB41, ZBTB7C, ZC3H15, ZDBF2, ZDHHC17, ZDHHC19, ZDHHC2, ZDHHC20, ZDHHC23, ZEB1, ZFAND5, ZFP69B, ZGRF1, ZHX2, ZHX3, ZKSCAN3, ZKSCAN8, ZMAT4, ZMYND8, ZNF124, ZNF175, ZNF208, ZNF257, ZNF263, ZNF268, ZNF273, ZNF283, ZNF343, ZNF354C, ZNF385B, ZNF385D, ZNF423, ZNF429, ZNF43, ZNF438, ZNF44, ZNF440, ZNF462, ZNF471, ZNF518A, ZNF521, ZNF595, ZNF599, ZNF600, ZNF608, ZNF611, ZNF624, ZNF641, ZNF658, ZNF708, ZNF714, ZNF737, ZNF770, ZNF774, ZNF786, ZNF804A, ZNF804B, ZNF846, ZNF93, ZNRF3, ZP3, ZPBP, ZRANB3, ZSWIM5, ZWILCH
Column: GBB-23-e12899-s002.xlsx-S5_hsGene-Supplementary_Data_S5_Human-specific_differentially_expressed_genes_per_cell_type

Genes (990): ABCA2, ABCA4, ABCB11, ABCC3, ABCC4, ABCG1, ACACA, ACER1, ACOT11, ACSBG1, ACSM1, ACTB, ADAM17, ADAMTS17, ADAMTS19, ADAMTSL1, ADARB2, ADCY9, ADCYAP1, ADGRA2, ADGRD1, ADGRL3, ADGRV1, ADTRP, AEBP2, AFF1, AFF3, AGBL1, AGPAT5, AHI1, AKAP13, ALDH18A1, ALDH1A1, ALPK1, AMER2, AMOTL1, AMZ1, ANAPC1, ANGPT1, ANGPT4, ANK1, ANKFN1, ANKRD29, ANKRD44, ANKRD62, ANTXR1, ANXA5, AP1S3, AP2A2, APCDD1, APEX1, APIP, AQP9, ARHGAP15, ARHGAP25, ARHGAP29, ARHGEF4, ARID5B, ARL1, ARL17B, ARMC2, ARPP19, ARRB1, ARSJ, ASCC3, ASTN2, ATG7, ATP11A, ATP13A4, ATP6V1B2, ATP6V1E2, ATP8A1, ATXN1, B3GALT5, B3GAT1, B3GAT2, B3GLCT, B4GALNT4, B4GALT1, BACH1, BACH2, BARX2, BATF3, BCAP31, BCAR3, BCHE, BEAN1, BEGAIN, BICC1, BICD1, BMP4, BMP8B, BRD9, BRF1, BTBD3, BTBD8, BTG3, BZW1, C11orf87, C12orf42, C14orf132, C1orf52, C20orf96, C3orf70, C9orf43, CA10, CACNA1H, CACNG5, CALD1, CALN1, CALY, CAMKMT, CAPN13, CAPN7, CARD8, CATSPERB, CBFB, CBS, CCBE1, CCDC149, CCDC170, CCDC77, CCDC88C, CCDC93, CCNYL1, CD200R1, CD200R1L, CD247, CD53, CD96, CDC14B, CDC5L, CDH10, CDH13, CDH20, CDH22, CDH6, CDH9, CDIP1, CDK11B, CDK18, CDK5RAP2, CDKN2D, CEBPD, CELSR3, CENPE, CENPT, CEP112, CES5A, CFAP221, CFAP46, CFD, CFLAR, CHRD, CHRDL1, CHRM2, CHST11, CHST15, CHSY3, CKMT2, CLDN4, CLDND1, CLEC2L, CLIC5, CLK4, CLMP, CLPP, CLUL1, CLXN, CMPK2, CMYA5, CNTLN, CNTN4, CNTNAP2, COG1, COL10A1, COL19A1, COL24A1, COL25A1, COL26A1, COL4A1, COL4A2, COLEC12, COLGALT2, COMMD6, COQ2, COX7C, COXFA4, CPAP, CPE, CPNE4, CPQ, CPVL, CPXM2, CRABP2, CREB5, CREG1, CRHR2, CRIM1, CRIP2, CRYBG3, CRYL1, CSAD, CSRP2, CTNNA2, CUEDC2, CUX1, CXXC4, CYP1B1, CYP26B1, CYP46A1, CYP7B1, DAAM2, DAB1, DAPK2, DCDC2, DCLK2, DCSTAMP, DCXR, DDAH1, DDX24, DHCR24, DHDH, DHX58, DNAAF1, DNAH6, DOC2B, DOK6, DPF3, DPP10, DPP6, DPP7, DPYS, DRC4, DRICH1, DSC2, DTNA, DUSP28, DYNC2LI1, EBF1, EBF4, ECHDC1, ECM1, EDNRB, EEF1A2, EEF2K, EEIG2, EGLN3, ELK3, ELOVL7, ELP2, EMB, EMID1, ENO2, ENPP3, ENPP6, EPHA6, EPM2A, EPSTI1, ERI1, ERICH6, ESCO1, ESR2, ESRRG, ETFDH, EVA1C, EVL, EXPH5, EXTL2, EXTL3, EYA4, F2R, FABP7, FAM110A, FAM114A1, FAM117A, FAM124A, FAM133A, FAM156A, FAM163A, FAM184A, FAM221A, FANCA, FANCD2, FAR2, FARP1, FARP2, FBLN7, FBN1, FBXL7, FBXW7, FCGBP, FER1L6, FES, FFAR4, FGD4, FGD5, FGD6, FGF9, FGFR2, FHIT, FIRRM, FJX1, FKBP5, FLOT1, FMN1, FOXN2, FOXP2, FRAS1, FREM1, FREM2, FREM3, FRMD4A, FRMD5, FRMD6, FRRS1, FRRS1L, FRYL, FUT8, FUT9, GABBR2, GABRA6, GALNT14, GALNTL5, GALR1, GAP43, GAREM1, GARIN1A, GATB, GBE1, GCFC2, GCNT1, GFRA2, GGCT, GHITM, GHR, GLB1L3, GLDC, GLDN, GLP2R, GLT1D1, GNA14, GNGT1, GNPTAB, GOLGA1, GOLIM4, GPC5, GPHRA, GPR37, GRB14, GREB1L, GREM2, GRIA4, GRID2, GRIK2, GRIK4, GRK3, GRK5, GRM4, GSG1L, GSTM3, GSTO2, GTF2H2C, GTF2IRD2B, GUK1, GULP1, GYG2, HABP4, HACD1, HAVCR2, HDDC2, HESX1, HEXB, HHIP, HIP1, HMGCL, HPSE2, HR, HS3ST5, HSP90AA1, ID2, IFI16, IFIT2, IFT57, IGFBP2, IGFBP7, IGFBPL1, IGSF3, IK, IKBIP, IL17RA, IL33, IL4R, ILDR2, INPP5A, INTS10, INVS, IQCB1, IQGAP2, IRAK2, IRAK3, IRF2, ISCU, ISG20L2, ITGA2B, ITGA8, ITPR2, IZUMO1, JAG1, JAK2, JDP2, JPH1, KANK2, KAZN, KBTBD12, KCNAB1, KCNG3, KCNH5, KCNIP1, KCNK13, KCNK3, KCNN3, KCNQ5, KCTD5, KDM1B, KHNYN, KIAA0825, KIAA1614, KIAA1958, KIAA2012, KIF13A, KIF25, KIF6, KIF7, KLF12, KLHL1, KLHL14, KLHL35, KLK7, KMO, KPNA2, LACTB, LAMA2, LAMA4, LAMB1, LCP2, LDB2, LDB3, LDLRAD3, LGALS3, LGI1, LHFPL2, LIFR, LIMD1, LIMK2, LIN28B, LITAF, LMF1, LPL, LRCH1, LRIG1, LRP4, LRRC39, LRRC3B, LRRK2, LRRN1, LRSAM1, LSM12, LSS, LTBP1, LYPD6B, LZTS1, M6PR, MACROD1, MAMDC2, MAML2, MAN2A1, MAP1A, MAP2K6, MAP3K7, MAP3K7CL, MAP4K2, MAPKAPK2, MAPRE3, MBP, MCF2L, MCF2L2, MCTP1, MDFIC, MED10, MED15, MED25, MEGF10, MEIOB, MEIS2, MME, MMP17, MMRN1, MNMIP1, MOAP1, MOG, MORN1, MORN3, MPHOSPH8, MPPED2, MRPL19, MRPL51, MRPS25, MSI2, MTHFD1L, MTUS2, MTX3, MXI1, MYCBPAP, MYH14, MYO1B, MYO1D, MYO1E, MYOM1, MYT1L, N4BP3, NAGPA, NARF, NAT9, NAV2, NBPF1, NBPF20, NCAM2, NCKAP5, NDFIP2, NDST3, NDUFAF5, NDUFB2, NDUFV1, NECAB2, NECTIN3, NEK10, NELL1, NEU3, NIT2, NKAIN3, NKD1, NOAZFP, NOD1, NOMO3, NPFFR2, NR1D2, NR2C1, NRG1, NRGN, NRP1, NRP2, NRXN1, NRXN3, NSF, NSUN5, NTM, NUBPL, NUDT4, NWD2, OCIAD2, ODF2L, OLFM1, OLFM3, OLR1, ONECUT2, OPN4, OPRM1, OSBPL10, OSBPL3, OXR1, P3H2, P4HA3, P4HTM, PAK5, PALLD, PAMR1, PAPSS2, PARD3B, PARG, PARVB, PCBP3, PCDH9, PCNX4, PCSK5, PCSK7, PDE1C, PDE6B, PDE9A, PDGFRL, PDLIM3, PDLIM5, PDSS2, PDZD7, PDZRN4, PEAK1, PEX5L, PGCKA1, PGM2L1, PHACTR1, PHACTR3, PHRF1, PHYHIPL, PI4KA, PID1, PIK3C2G, PJA2, PKDCC, PKP2, PKP4, PLAGL1, PLCH1, PLCH2, PLD3, PLD5, PLEKHA2, PLEKHA8, PLEKHG1, PLEKHH2, PLIN3, PLOD2, PLPP1, PLPPR1, PLXDC2, PLXNA4, PMFBP1, PMS2, POLQ, POMT1, PON2, PPFIA4, PPFIBP1, PPM1K, PPM1L, PPP2R2C, PREPL, PREX1, PRKCQ, PRLR, PRNP, PROS1, PRSS55, PSPH, PTGER3, PTK2B, PTMA, PTPN14, PTPN20, PTPRM, PTPRQ, PTPRZ1, PUS7L, PWP2, PXDN, PXDNL, QDPR, QKI, QPCT, QTRT2, R3HDM1, RAB31, RAD1, RAD9A, RAMP1, RAP2A, RARB, RASAL2, RASGEF1B, RASGEF1C, RASGRF2, RASSF5, RBBP8, RBM20, RBP4, RCAN1, REEP5, RELL1, REP15, RERG, RFC3, RFTN1, RGMA, RGS17, RGS22, RGS7, RGS9, RHBDL3, RHOBTB1, RHPN2, RIC3, RIMS1, RIMS2, RIN2, RIN3, RMDN2, RMND5A, RMP64, RNF144B, RNF157, RNF220, ROBO2, ROBO3, ROCK2, ROR1, RPA1, RPA2, RPL23, RPL27A, RPL34, RPL36AL, RPL5, RPL7, RPLP2, RPS12, RPS13, RPS2, RPS21, RPS6KA2, RRAGA, RSPH10B2, RSPO3, RTN1, RTN4, RTN4RL1, RUBCNL, RUNX2, RWDD4, SACK1B, SAMD12, SAMD3, SASH1, SCAI, SCARA3, SCARB1, SCIN, SCN2B, SCRG1, SCUBE1, SDC2, SDK1, SDR16C5, SEC14L1, SEC22A, SEC31B, SEMA3C, SEMA3D, SEMA6D, SERPINB1, SERPINB9, SERPINF1, SERTAD4, SFMBT2, SFXN5, SGCD, SGK1, SGMS1, SH3BGRL2, SH3BP4, SH3D19, SH3RF1, SH3RF3, SHROOM1, SHROOM3, SHTN1, SIMC1, SIPA1L2, SKIC2, SKP1, SLAIN1, SLC12A1, SLC12A2, SLC12A7, SLC12A8, SLC13A3, SLC15A5, SLC1A2, SLC24A2, SLC25A21, SLC25A23, SLC25A24, SLC25A6, SLC31A2, SLC35A5, SLC35D4, SLC35E2B, SLC35F2, SLC35G2, SLC36A1, SLC37A1, SLC39A11, SLC44A1, SLC5A8, SLC6A11, SLC6A20, SLC6A6, SLC7A2, SLC7A7, SLC8A1, SLC9A2, SLC9A5, SLCO3A1, SLIRP, SLITRK5, SMAD1, SMAD3, SMAD9, SMC1A, SMG1, SMOC1, SNCA, SNX8, SOHLH1, SORCS1, SORT1, SOX8, SPA17, SPAG6, SPARC, SPARCL1, SPATA17, SPATC1L, SPEF1, SPESP1, SPOCK1, SPOCK2, SPOCK3, SPRY2, SPTAN1, SREBF1, SRGAP2, SRL, SRP9, SRPK3, SSBP1, SSR1, SSTR1, ST18, ST3GAL4, ST3GAL5, ST6GAL1, ST6GALNAC5, ST8SIA4, STAMBPL1, STARD4, STK3, STK31, STK32B, STK39, STMN1, STRC, STRIP2, STYXL1, SUSD6, SVEP1, SVIP, SYN3, SYNPO2, SYNPR, SYT3, SYTL2, SYTL3, TACC3, TACR3, TAF4B, TAMM41, TATDN3, TBC1D2, TBCA, TC2N, TCAF1, TEAD1, TENM3, TFDP2, THBS2, THNSL2, THSD7B, THUMPD3, TIAM1, TIE1, TIMM23, TLE4, TMC3, TMEM108, TMEM132B, TMEM132C, TMEM144, TMEM150C, TMEM220, TMEM243, TMEM255A, TMEM267, TMOD2, TMOD3, TMSB10, TMTC2, TNFRSF10B, TNFRSF11A, TNFRSF19, TNN, TNS1, TNS3, TNXB, TOMM20, TOMM7, TOR1AIP2, TPBG, TPK1, TPT1, TRADD, TRHDE, TRIM14, TRIM36, TRIM65, TRIM69, TRIM71, TRPC3, TRPC6, TRPM3, TRPM4, TRPV2, TSHZ1, TSHZ2, TSNAXIP1, TSPAN4, TTC29, TTC7B, TTN, TUBA4A, TUBE1, TUSC3, TXNL4B, U2AF1, UBA6, UBE2E2, ULK3, UNC5B, UNC5C, USE1, USP3, USP44, UST, UTP23, UTRN, VAT1L, VAV2, VEGFC, VPS26B, VPS39, VPS9D1, VSTM2L, VSX1, VWA7, VWC2L, WASF1, WDR86, WHRN, WIPF3, WNT5B, WSCD2, WTIP, WWC2, WWOX, XKR4, XRCC2, YIPF2, ZBTB16, ZBTB41, ZBTB7C, ZDHHC19, ZDHHC20, ZKSCAN3, ZKSCAN8, ZMAT4, ZMYND8, ZNF175, ZNF273, ZNF343, ZNF354C, ZNF385D, ZNF423, ZNF438, ZNF462, ZNF595, ZNF599, ZNF600, ZNF608, ZNF624, ZNF641, ZNF93, ZSWIM5
Column: GBB-23-e12899-s002.xlsx-S7_hsCRE-hsGene-Unnamed_4

Paper: PMC11097622 (part 1 of 2)
